Source: Rummagene, which extracts columns of genes from supplementary tables. Genes are given as human symbols even where the study used another organism, and not in the table's order.

Genes (6): F5, F2, F3, F7, ATP5PF, F8
Column: 41467_2025_62630_MOESM4_ESM.xlsx-Figure1b-Frac

Paper: PMC12334575
